Paper: PMC7585662
Source: Rummagene, which extracts columns of genes from supplementary tables. Genes are given as human symbols even where the study used another organism, and not in the table's order.

Column: 4980609.f1.docx-0-Degree_1
Caption: Table S1. The top 10 nodes in the PPI network ranked by Degree, MCC, and BottleNeck method, respectively (PT VS CT). PPI: protein-protein interaction; MCC: Maximal Clique Centrality; PT: perituberal tissue; CT: cortical tuber; VS: versus  Click here for additional data file
Genes (13): ANXA2, APLNR, C3, CD44, CD81, CLU, CP, CTSG, FLNC, HLA-E, HTR1E, MCHR2, PTGDS

Column: 4980609.f1.docx-0-MCC_1
Genes (10): ANXA2, APLNR, C3, CD44, CLU, CP, CTSG, HTR1E, MCHR2, TAS2R39

Column: 4980609.f1.docx-0-BottleNeck_1
Genes (11): ACTA1, ANXA2, C3, CD44, CD81, CNGB1, HTR1E, ITGB4, PTGDS, SLC15A2, TNC

Column: 4980609.f2.docx-0-Degree_1
Caption: Table S2. The top 10 nodes in the PPI network ranked by Degree, MCC, and BottleNeck method, respectively (PT VS NC). PPI: protein-protein interaction; MCC: Maximal Clique Centrality; PT: perituberal tissue; NC: normal cortex; VS: versus  Click here for additional data file
Genes (10): ACTB, APP, CCT2, GNG2, HSP90AB1, IL6, MAPK14, POLR2E, POLR2F, PPP2R1A

Column: 4980609.f2.docx-0-MCC_1
Genes (10): ADCY3, ADCY6, APP, CHRM2, CXCL8, CXCR4, GNAI2, GNG2, GPR17, LPAR3

Column: 4980609.f2.docx-0-BottleNeck_1
Genes (10): ACTB, APP, CCT2, FAIM2, IL6, PPP2R1A, PRKACA, PRPF19, STAT1, YWHAE
